Source: Rummagene, which extracts columns of genes from supplementary tables. Genes are given as human symbols even where the study used another organism, and not in the table's order.

Genes (1123): ABCA1, ABCB1, ABCC4, ABCC5, ABCG1, ABHD3, ABR, ABTB3, ACSL4, ACSM3, ACTB, ACTG1, ACTN1, ADAM28, ADAMTS3, ADARB1, ADGRE2, ADGRE5, ADGRG5, ADGRG6, AFF3, AHCYL2, AHNAK, AHR, AIG1, AKAP12, AKAP13, AKAP19, AKR1C3, ALCAM, ALDH1A1, ALDH2, AMMECR1, ANGPT1, ANGPT2, ANK1, ANKH, ANKRD6, ANLN, ANP32E, ANTXR2, ANXA1, ANXA2, AOAH, APBA2, APOC1, APOLD1, APP, AREG, ARHGAP10, ARHGAP11A, ARHGAP11B, ARHGAP21, ARHGAP25, ARHGAP26, ARHGAP31, ARHGAP32, ARHGAP42, ARHGAP6, ARHGEF12, ARID5B, ARL15, ARL6IP1, ASAP1, ASAP2, ASF1B, ASPM, ATAD2, ATAD5, ATF3, ATF7IP2, ATP10A, ATP10D, ATP11A, ATP2B1, ATP2C1, ATP5IF1, ATP5MC1, ATP5MC3, ATP7B, ATP8B4, AURKB, AUTS2, AVP, BAALC, BACE2, BACH2, BAHCC1, BANK1, BARD1, BASP1, BBS9, BCAR3, BCL2, BEX1, BHLHE40, BID, BIRC5, BLM, BLVRB, BMP2K, BOLA3, BRCA1, BRCA2, BRIP1, BTG2, BUB1, BUB1B, C12orf75, C16orf95, C1QBP, CA1, CA2, CABLES1, CACNA1D, CACNB2, CACYBP, CALM2, CALN1, CALR, CAMK1, CAMK1D, CAMKMT, CARD11, CARMIL1, CASK, CAST, CAT, CAVIN2, CCDC112, CCDC150, CCDC200, CCDC50, CCDC7, CCL5, CCNA2, CCNB1, CCNB2, CCND1, CCND3, CCNE2, CCSER1, CCT5, CCT6A, CD36, CD44, CD52, CD63, CD69, CD74, CD79B, CD83, CD9, CDC20, CDC25C, CDC42BPA, CDC42BPB, CDC45, CDC6, CDCA2, CDCA3, CDCA4, CDCA5, CDCA8, CDK1, CDK4, CDKN1A, CDKN1C, CDKN2D, CDKN3, CDR2, CDT1, CEBPB, CELF2, CENPA, CENPE, CENPF, CENPH, CENPK, CENPM, CENPN, CENPP, CENPU, CENPW, CENPX, CEP126, CEP128, CEP152, CEP55, CHAF1A, CHEK1, CHRM2, CHRM3, CHST11, CHSY3, CIB2, CIITA, CIP2A, CIT, CITED2, CITED4, CKAP2L, CKB, CKS1B, CKS2, CLEC11A, CLEC1B, CLSPN, CLU, CMTM5, CMTM8, CNKSR3, CNRIP1, CNTNAP2, COBLL1, COCH, COL14A1, COL24A1, CORO1A, COTL1, CPA3, CPB1, CPED1, CPPED1, CPQ, CPVL, CR1L, CRACD, CRADD, CREB5, CRHBP, CRIM1, CRIP1, CRPPA, CSF1, CSF2RB, CSF3R, CSKMT, CST3, CST7, CTDSPL, CTNNAL1, CTNNBL1, CTSZ, CTTN, CXCL2, CXCL3, CXCL8, CXCR4, CYB5D2, CYBA, CYP7B1, CYTH3, CYTL1, DAAM1, DAB1, DACH1, DAD1, DAPK2, DAPP1, DCLK2, DDAH1, DDI2, DDIT4, DENND1A, DEPDC1, DEPTOR, DFFB, DGKD, DGKH, DHFR, DHRS3, DIAPH2, DIAPH3, DISC1, DIXDC1, DLC1, DLG2, DLGAP5, DNA2, DNAH14, DNAJA4, DNAJC6, DNAJC9, DNM3, DNMT1, DNPH1, DOCK1, DOCK10, DOCK3, DOCK4, DOCK5, DOK6, DPH6, DPP10, DSCC1, DST, DTL, DTWD2, DTYMK, DUSP1, DUSP6, DUT, DYNC1I1, DYNC2H1, DYNLL1, E2F1, E2F7, E2F8, ECE1, ECT2, EEF1B2, EEPD1, EGR1, EIF3A, EIF5A, ELL2, ELMO1, ELOVL6, ELOVL7, ELP4, EMCN, EMILIN2, EMP3, EPB41L2, EPOR, EPS8, EPSTI1, EREG, ERG, ESAM, ESCO2, ETV3, ETV6, EVI5, EXO1, EXOC3L2, EXOC6B, EXT1, FABP5, FAM107B, FAM111B, FAM13A, FAM171A1, FANCA, FANCC, FANCD2, FANCI, FBXL13, FBXL20, FBXO5, FBXW7, FCER1A, FCER1G, FCGR2A, FCGRT, FCHSD2, FECH, FEN1, FER, FERMT3, FGFR1, FHIT, FHL1, FIGN, FKBP4, FLT3, FNDC3B, FOS, FOSB, FOSL1, FOSL2, FOXM1, FOXO1, FREM1, FRY, FTH1, FXN, FYB1, GADD45A, GADD45B, GAL, GALC, GALNT14, GAPDH, GATA1, GATA2, GCNT2, GFI1B, GINS2, GLOD5, GLRX, GLRX5, GLUL, GMNN, GMPR, GNAI1, GNG11, GNG7, GP1BA, GP1BB, GP9, GPC5, GPC6, GPHN, GPR183, GRAMD1B, GRB10, GRK3, GRK5, GSN, GSTP1, GTSE1, GTSF1, GYPC, H1-0, H1-10, H1-2, H1-3, H1-4, H1-5, H2AC11, H2AC12, H2AC13, H2AC14, H2AC16, H2AC17, H2AC20, H2AC6, H2AX, H2AZ1, H2BC9, H3-3B, H3C10, H3C2, H3C4, H3C7, H3C8, H4C3, H4C8, HAVCR2, HBB, HBD, HBQ1, HCST, HDAC9, HEBP1, HELLS, HEMGN, HERPUD1, HES6, HFM1, HIP1, HIVEP3, HJURP, HLA-DPA1, HLA-DPB1, HLA-DQA1, HLA-DQB1, HLA-DRA, HLA-DRB1, HLTF, HMBS, HMGA1, HMGB1, HMGB2, HMGN2, HMGN5, HMMR, HNRNPA2B1, HNRNPAB, HNRNPLL, HPGD, HPGDS, HSP90AA1, HSP90AB1, HSP90B1, HSPA1A, HSPA5, HSPA8, HSPD1, HSPE1, HSPH1, ID1, ID2, IER2, IER3, IFI27, IFI6, IFIT1, IFIT2, IFIT3, IFITM3, IGFBP2, IGFBP7, IGLL1, IKZF2, IL12RB2, IL1B, IL1RAP, IL7, IMMP2L, INCENP, INPP4B, IQCJ-SCHIP1, IRF1, ISG15, ISOC2, ITGA2, ITGA2B, ITGA9, ITGB2, ITGB3, ITGB5, ITGB8, ITM2C, ITPKA, ITPR2, JAM3, JUN, JUNB, KALRN, KAZN, KCNK6, KCNQ5, KCNT2, KEL, KHDRBS2, KIAA0825, KIAA1328, KIAA1958, KIF11, KIF14, KIF15, KIF18B, KIF20B, KIF23, KIF2C, KIF4A, KIFC1, KIT, KLF1, KLF2, KLF6, KLHL13, KNL1, KSR1, KYNU, L3MBTL4, LAMA2, LAT, LCA5, LCP1, LDHA, LDLRAD3, LDLRAD4, LEF1, LEPR, LGALS1, LGALSL, LHFPL6, LIG1, LITAF, LMNA, LMNB1, LMO4, LPCAT3, LRIG1, LRMDA, LRRC75A, LRRC8C, LSP1, LST1, LTB, LTBP1, LXN, LYAR, LYN, LYZ, MACC1, MAD2L1, MAFF, MAGI2, MAGI3, MAK, MALRD1, MALT1, MAML2, MAN1A1, MANF, MAP2K1, MAP2K2, MAP3K8, MARCHF3, MARCKS, MARCKSL1, MAST4, MASTL, MB21D2, MBOAT2, MCL1, MCM10, MCM3, MCM4, MCM5, MCM6, MCM7, MCOLN2, MCTP1, MCTP2, MDK, MDM2, MECOM, MED12L, MEF2A, MEF2C, MEIS1, MELK, MGST1, MICAL2, MICOS10, MIF, MIMS2, MINPP1, MIPOL1, MITF, MKI67, MLLT3, MMRN1, MMS22L, MND1, MOB1B, MOB3B, MOK, MPC2, MPO, MPP7, MPST, MRPL12, MRPS34, MT-CO2, MT-CO3, MT-ND5, MT1E, MT1X, MT2A, MTCL1, MTHFD1L, MTSS1, MXD3, MYADM, MYBL2, MYC, MYCN, MYH10, MYL4, MYL9, MYLK, MYO1D, MYO1E, MYO1F, NAA38, NAALADL2, NAMPT, NASP, NAV1, NBEA, NCAPG, NCAPG2, NCAPH, NCKAP1, NCS1, NDC1, NDC80, NDUFS5, NEDD4L, NEGR1, NEK2, NFIA, NFIB, NFIL3, NFKB1, NFKBIA, NFKBIZ, NHSL1, NIBAN1, NID1, NKAIN2, NLGN1, NME1, NME4, NMNAT3, NOP10, NOS1AP, NPDC1, NPW, NR4A1, NR4A2, NR4A3, NRGN, NUCKS1, NUCLEOLIN, NUF2, NUP62CL, NUSAP1, OASL, OAT, ODC1, OLFM3, OPHN1, ORC1, ORC6, OSBPL3, OSBPL6, OTULINL, P2RY14, P2RY8, PA2G4, PAG1, PALM2AKAP2, PAM, PAPSS2, PARD3, PARD3B, PARP8, PBX1, PCBP3, PCDH9, PCLAF, PCNA, PDE3A, PDE3B, PDE4B, PDE4D, PDE5A, PDE7A, PDGFD, PDIA6, PDLIM1, PDLIM5, PDZD2, PDZD8, PEAK1, PECAM1, PF4, PFN1, PHGDH, PHTF1, PIEZO2, PIK3AP1, PIK3CD, PIK3R1, PIK3R5, PIP4K2A, PIP5K1B, PITPNC1, PKIA, PKM, PLAC8, PLAGL1, PLAUR, PLCB1, PLCB4, PLD1, PLEK, PLEKHG1, PLIN2, PLK1, PLXDC2, PMAIP1, POLA1, POLE, POLE2, POLQ, POLR2L, POU2F2, PPBP, PPIA, PPIF, PPM1H, PPM1L, PPP1R12B, PPP1R14A, PPP1R16B, PPP1R9A, PPP2R3A, PRC1, PRDX1, PRDX2, PRELID1, PRIM2, PRKAR2B, PRKCA, PRKCB, PRKCE, PRKDC, PRKG1, PRKG2, PRKN, PROM1, PROS1, PRR11, PRR16, PRSS57, PRTFDC1, PSD3, PSTPIP2, PTGER3, PTGS2, PTH2R, PTK2, PTMA, PTMS, PTPRD, PTPRE, PTPRJ, PTPRM, PTTG1, PUDP, QTMAN, RAB11FIP1, RAB27B, RAB31, RAB32, RACGAP1, RAD51, RAD51AP1, RAD51B, RAN, RANBP1, RANBP17, RAP1GAP2, RAPGEF1, RASA3, RASAL2, RASGRP3, RBL1, RBPMS, RBPMS2, RCAN3, RCSD1, REXO2, RFX2, RFX3, RGCC, RGS1, RGS16, RGS18, RGS2, RGS6, RHAG, RHEX, RHOB, RIF1, RIN2, RIPOR3, RNF130, RNF150, RNF220, RNLS, ROBO1, RPL22L1, RPS6KA5, RRM1, RRM2, RTKN2, RTN1, RTN2, RTTN, RUNX2, RUNX3, RXFP1, RYR3, S100A10, S100A11, S100A4, S100A6, SACK1D, SACK1F, SAE1, SAMD12, SAMHD1, SAMSN1, SAT1, SBF2, SCPEP1, SDF2L1, SEC24D, SEL1L3, SELL, SELP, SEMA3C, SEMA4D, SERPINB1, SERPINB9, SERPINE1, SERPINE2, SFMBT1, SFMBT2, SGIP1, SGPP1, SH3BGRL3, SH3BP5, SH3GL3, SHCBP1, SIPA1L1, SKA3, SKAP1, SKI, SLA, SLC12A6, SLC15A4, SLC16A10, SLC22A15, SLC22A23, SLC24A3, SLC25A21, SLC2A1, SLC2A13, SLC2A3, SLC38A1, SLC39A11, SLC39A8, SLC40A1, SLC44A1, SLC66A2, SLC7A5, SLC8A3, SLC9A9, SLCO3A1, SMC1A, SMC2, SMC4, SMIM1, SMIM10, SMIM24, SMYD3, SNCA, SNED1, SNRPG, SNTB1, SOCS3, SOD1, SORBS1, SORL1, SOS1, SOX4, SPC24, SPC25, SPECC1, SPI1, SPINK2, SPIRE1, SPOCK3, SPRED1, SPRED2, SPTA1, SPTB, SPX, SRGAP1, SRGN, SRM, SSX2IP, ST3GAL6, ST6GAL2, ST8SIA6, STARD9, STAT1, STAT4, STIL, STK32B, STK33, STMN1, STON2, STXBP5, STXBP6, SUCLG2, SUMF1, SUPT16H, SUPT3H, SVIL, SYNE2, SYNGR1, SYTL3, TACC3, TAF4B, TAFA2, TAMALIN, TANC1, TANC2, TBC1D32, TCF4, TCF7L2, TENT5A, TESC, TEX14, TEX15, TFDP1, TFPI, TFR2, TFRC, TGFB1, TGFBR2, THBS1, THRB, TIAM1, TIMP1, TIMP3, TIPARP, TK1, TLE4, TMEM117, TMEM131L, TMEM141, TMEM14B, TMEM14C, TMEM163, TMEM164, TMOD1, TMPO, TMSB10, TMSB15A, TMSB4X, TNFAIP3, TNFAIP8, TNFRSF21, TNFRSF4, TNFSF13B, TNIK, TOMM40, TOP2A, TOX, TPI1, TPK1, TPM1, TPM2, TPM4, TPSAB1, TPSB2, TPST1, TPX2, TRERF1, TRHDE, TRIM24, TROAP, TRPC6, TSC22D3, TSPAN14, TSPAN5, TST, TTC27, TTC28, TTC7A, TTK, TTLL7, TUBA1A, TUBA1B, TUBA1C, TUBA4A, TUBB, TUBB4B, TUBB6, TXK, TXNIP, TYMS, TYROBP, UBAC1, UBASH3B, UBE2C, UBE2E2, UBE2S, UBE2T, UGCG, UGGT2, UHRF1, UNG, UPP1, UROD, UST, VASP, VCL, VDR, VEGFA, VIM, VWDE, VWF, WDFY3, WDHD1, WDR62, WDR76, WRN, WT1, WWC2, WWOX, XIRP2, XK, XKR6, XRCC2, YBX1, ZBTB16, ZBTB20, ZC3H12B, ZC4H2, ZCCHC7, ZEB1, ZEB2, ZFP36, ZFP36L1, ZFP36L2, ZFPM2, ZFYVE28, ZGRF1, ZHX3, ZMYND8, ZNF331, ZNF367, ZNF385D, ZNF438, ZNF704, ZNF804A, ZNF804B, ZSWIM5, ZWINT
Column: 41588_2026_2751_MOESM4_ESM.xlsx-Table_S5-_DEA_MkP-Supplementary_Table_5_Differential_Gene_Expression_Analysis_-_IFNa-treated_versus_baseline_CD34_cells_per_celltype

Genes (903): ABCA1, ABCB1, ABCC4, ABCG1, ABHD17C, ABHD3, ABR, ABTB3, ACSL4, ACSM3, ACTB, ACTG1, ACY3, ADAM19, ADAM28, ADARB1, ADGRE2, ADGRE5, ADGRG5, ADGRG6, AFF3, AHCYL2, AHNAK, AHR, AIG1, AKAP13, AKR1C3, ALCAM, ALDH1A1, ALDH2, ALOX5AP, AMMECR1, ANGPT1, ANK3, ANKRD6, ANP32E, ANTXR2, ANXA1, ANXA2, AOAH, AP1S3, APOLD1, APP, AREG, ARHGAP10, ARHGAP11A, ARHGAP11B, ARHGAP21, ARHGAP25, ARHGAP26, ARHGAP31, ARHGAP32, ARHGAP42, ARID5B, ARL15, ARL4C, ARL6IP1, ARSI, ASAP1, ASPM, ATAD2, ATAD5, ATF3, ATF7IP2, ATP10A, ATP10D, ATP11A, ATP2B1, ATP2C1, ATP5IF1, ATP5MC1, ATP5MC3, ATP8B4, AUTS2, AVP, BAALC, BACH2, BAHCC1, BANK1, BARD1, BASP1, BBS9, BCAR3, BCL2, BHLHE40, BID, BIRC5, BLM, BLNK, BLVRB, BMP2K, BOLA3, BRCA1, BRCA2, BRIP1, BTG2, BUB1B, C12orf75, C1QBP, C1QTNF4, CA3, CABLES1, CACNB2, CACNB4, CACYBP, CALCRL, CALM2, CALN1, CALR, CAMK1D, CAMK2D, CAMKMT, CARD11, CARMIL1, CASK, CAST, CAT, CCDC200, CCDC50, CCDC7, CCND3, CCSER1, CCT5, CCT6A, CD22, CD44, CD48, CD52, CD63, CD69, CD74, CD79A, CD79B, CD83, CD9, CD96, CDC42BPA, CDCA4, CDK4, CDKN2D, CDR2, CDT1, CELF2, CENPA, CENPE, CENPF, CENPH, CENPK, CENPN, CENPP, CENPU, CENPW, CENPX, CEP112, CEP126, CEP128, CEP152, CHAF1A, CHEK1, CHRM3, CHST11, CIB2, CIITA, CIP2A, CITED2, CITED4, CKS1B, CKS2, CLEC11A, CLNK, CLSPN, CMTM8, CNR2, CNTNAP2, COBLL1, COL24A1, CORO1A, COTL1, CPED1, CPPED1, CPQ, CRACD, CRADD, CRHBP, CRIM1, CRIP1, CRPPA, CRYBG1, CSF3R, CSGALNACT1, CSKMT, CST3, CTDSPL, CTNNAL1, CTNNBL1, CTSZ, CUBN, CXCR4, CYB5D2, CYBA, CYBB, CYRIA, CYTH3, CYTH4, CYTL1, DAAM1, DACH1, DAD1, DAPP1, DDI2, DDIT4, DENND1A, DGKD, DHFR, DHRS3, DIAPH2, DIAPH3, DISC1, DNA2, DNAH14, DNAJC6, DNAJC9, DNMT1, DNPH1, DNTT, DOCK1, DOCK10, DOCK3, DOCK4, DOCK5, DPH6, DPP10, DPYSL3, DST, DTL, DTWD2, DTX4, DTYMK, DUSP1, DUSP2, DUSP4, DUSP5, DUSP6, DUT, DYNC2H1, DYNLL1, EBF1, ECE1, EEF1B2, EEPD1, EIF3A, EIF5A, ELL2, ELMO1, ELOVL6, ELOVL7, ELP4, EMILIN2, EMP1, EMP3, ENPP2, EPB41L2, EPB41L3, EPSTI1, EREG, ERG, ESR1, ETV3, ETV6, EXOC6B, EXT1, FABP5, FAM107B, FAM13A, FANCA, FANCC, FANCD2, FANCI, FBXL13, FBXL20, FBXW7, FCER1G, FCGRT, FCHSD2, FECH, FER, FERMT3, FHIT, FHL1, FIGN, FLT3, FNDC3B, FOS, FOSB, FOSL2, FOXO1, FRY, FTH1, FYB1, GADD45A, GADD45B, GALC, GALNT3, GAPDH, GAS7, GCNT2, GINS2, GLRX, GLRX5, GLUL, GMNN, GNAI1, GNG11, GNG2, GNG7, GPC5, GPC6, GPHN, GPR137C, GPR183, GPRIN3, GRAMD1B, GRB10, GRK3, GSN, GSTP1, GYPC, H1-0, H1-10, H1-2, H1-3, H1-4, H1-5, H2AC12, H2AC17, H2AC20, H2AC6, H2AX, H2AZ1, H2BC9, H3-3B, H3C2, H3C4, H4C3, HBB, HCST, HDAC9, HEBP1, HELLS, HEMGN, HERPUD1, HES4, HGF, HIP1, HIVEP3, HLA-DPA1, HLA-DPB1, HLA-DQA1, HLA-DQB1, HLA-DRA, HLA-DRB1, HLTF, HMGA1, HMGB1, HMGB2, HMGN2, HNRNPA2B1, HNRNPAB, HOPX, HS3ST1, HSP90AA1, HSP90AB1, HSP90B1, HSPA5, HSPA8, HSPD1, HSPE1, HSPH1, ID2, IER2, IFI27, IFI6, IFIT2, IFIT3, IFITM3, IGF2R, IGFBP7, IGLL1, IL1RAP, IMMP2L, INPP4B, IRF1, IRF8, ISG15, ITGA9, ITGAL, ITGB2, ITGB7, ITGB8, ITM2C, ITPR2, JAM3, JAML, JCHAIN, JUN, JUNB, KCNQ5, KHDRBS2, KIAA0825, KIAA1328, KIAA1958, KIF11, KIF14, KIF20B, KIF26B, KIT, KLF6, KLHL13, KLRB1, KNL1, KSR1, KYNU, L3MBTL4, LCP1, LDHA, LDLRAD4, LEPR, LGALS1, LGMN, LHFPL6, LIG1, LITAF, LMNA, LMNB1, LMO4, LPAR1, LPCAT3, LRIG1, LRMDA, LRRC26, LRRC75A, LRRC8C, LSAMP, LSP1, LST1, LTB, LY86, LYN, MACC1, MAD2L1, MAFF, MAK, MALRD1, MALT1, MAML2, MAN1A1, MANF, MAP2K1, MAP2K2, MAP3K8, MARCHF3, MARCKS, MARCKSL1, MAST4, MASTL, MBOAT2, MCL1, MCM3, MCM4, MCM5, MCM6, MCM7, MCTP1, MCTP2, MDFIC, MDK, MDM2, MED12L, MEF2A, MEF2C, MEIS1, MICOS10, MIF, MKI67, MLLT3, MME, MMRN1, MMS22L, MND1, MOB1B, MOB3B, MOK, MPC2, MPO, MPP7, MPST, MRPL12, MRPS34, MSR1, MT-CO2, MT-CO3, MT-ND5, MT2A, MTHFD1L, MXD3, MYADM, MYBL2, MYLK, MYO1D, MYO1E, MYO1F, MZB1, NAA38, NAALADL2, NAMPT, NASP, NAV1, NBEA, NCALD, NCAPG, NCAPG2, NDC1, NDC80, NDUFS5, NEDD4L, NEDD9, NEGR1, NFIA, NFIL3, NFKB1, NFKBIA, NFKBIZ, NHSL1, NIBAN1, NIBAN3, NKAIN2, NKG7, NME1, NME4, NOP10, NPDC1, NPTX2, NR4A1, NR4A2, NR4A3, NRG4, NUCKS1, NUCLEOLIN, NUF2, NUSAP1, OAT, ODC1, ORC6, OSBPL3, OTULINL, P2RY14, P2RY8, PA2G4, PACSIN1, PAG1, PALD1, PALLD, PALM2AKAP2, PAM, PARD3, PARP8, PBX1, PCBP3, PCDH9, PCED1B, PCLAF, PCNA, PDE3B, PDE4A, PDE4B, PDE4D, PDE5A, PDE7A, PDE7B, PDE9A, PDIA6, PDLIM1, PDLIM5, PDZD8, PEAK1, PECAM1, PFN1, PHGDH, PHTF1, PIEZO2, PIK3AP1, PIK3CD, PIK3R1, PIK3R5, PIP4K2A, PITPNC1, PKIA, PKM, PLAC8, PLAGL1, PLAUR, PLCB1, PLCB4, PLD4, PLEK, PLIN2, PLXDC2, PMAIP1, POLA1, POLE, POLE2, POLQ, POLR2L, POU2F2, PPIA, PPIF, PPM1L, PPP1R12B, PPP1R16B, PPP2R2B, PRAG1, PRAM1, PRC1, PRDX1, PRDX2, PRELID1, PRIM2, PRKAR2B, PRKCA, PRKCB, PRKCE, PRKDC, PRKG1, PRKN, PROM1, PRR11, PRR16, PRSS2, PRSS57, PSTPIP2, PTK2, PTMA, PTMS, PTPRD, PTPRE, PTPRJ, PTPRK, PTPRM, PTTG1, PUDP, QTMAN, RAB11FIP1, RAB27B, RAB31, RAB32, RAD51AP1, RAD51B, RAN, RANBP1, RANBP17, RAP1GAP2, RAPGEF1, RASA3, RBL1, RBM47, RBPMS, RCAN3, RCSD1, RETREG1, REXO2, RFX2, RFX3, RGCC, RGS1, RGS2, RHEX, RIF1, RNF130, RNF150, RNF220, RORB, RPL22L1, RPS6KA2, RPS6KA5, RRM1, RTTN, RUNX2, RUNX3, RXFP1, S100A10, S100A11, S100A4, S100A6, S100Z, SAE1, SAMD12, SAMD3, SAMD4A, SAMHD1, SAMSN1, SAT1, SBF2, SCD5, SCML4, SCN3A, SCPEP1, SDF2L1, SDK1, SDK2, SEC24D, SEL1L3, SELL, SEMA3C, SEMA4D, SERPINB1, SERPINB8, SERPINB9, SERPINE2, SETBP1, SFMBT2, SGPP1, SH3BGRL3, SH3BP5, SH3RF3, SHCBP1, SIPA1L1, SKI, SLA, SLC12A6, SLC15A4, SLC22A15, SLC2A1, SLC2A13, SLC2A3, SLC2A5, SLC38A1, SLC39A11, SLC39A8, SLC43A2, SLC44A1, SLC66A2, SLC7A5, SLC8A1, SLC8A3, SLC9A9, SLCO3A1, SLCO5A1, SMC1A, SMC2, SMC4, SMIM14, SMIM24, SMYD3, SNCA, SNRPG, SNTB1, SOD1, SORL1, SOS1, SOX4, SPECC1, SPI1, SPIB, SPINK2, SPIRE1, SPNS3, SPOCK3, SPON1, SPRED2, SPSB1, SRGAP3, SRGN, SRM, SSX2IP, ST3GAL6, ST6GALNAC3, ST8SIA6, STARD9, STAT1, STAT4, STIL, STK32B, STK33, STMN1, STON2, STXBP5, SUMF1, SUPT16H, SUPT3H, SVIL, SYN3, SYNGR1, SYTL3, TACC3, TAF4B, TAFA2, TAMALIN, TANC1, TANC2, TASL, TBC1D32, TCF4, TCF7L2, TENT5A, TESC, TEX14, TFDP1, TFPI, TFRC, TGFB1, TGFBR2, TIAM1, TIGAR, TIMP1, TIPARP, TLE4, TMEM117, TMEM131L, TMEM141, TMEM14B, TMEM14C, TMEM164, TMEM200A, TMPO, TMSB10, TMSB4X, TNFAIP3, TNFAIP8, TNFRSF18, TNFRSF21, TNFRSF4, TNFSF13B, TNIK, TNNI2, TOMM40, TOP2A, TOX, TOX2, TPI1, TPK1, TPM1, TPM4, TPST1, TPX2, TRERF1, TRIB2, TRIM24, TSC22D3, TSPAN14, TSPOAP1, TTC27, TTC28, TTC7A, TTN, TUBA1A, TUBA1B, TUBA1C, TUBB, TUBB4B, TUBB6, TXK, TXNIP, TYMS, TYROBP, UBAC1, UBASH3B, UBE2E2, UBE2S, UGCG, UHRF1, UROD, UST, VASP, VCL, VIM, VPREB1, WDFY3, WDHD1, WDR49, WDR76, WRN, WWOX, XKR6, YBX1, ZBTB20, ZC3H12B, ZC4H2, ZCCHC7, ZEB1, ZEB2, ZFP36, ZFP36L1, ZFP36L2, ZFYVE28, ZGRF1, ZHX3, ZMYND8, ZNF331, ZNF367, ZNF438, ZNF704, ZNF804A, ZSWIM5
Column: 41588_2026_2751_MOESM4_ESM.xlsx-Table_S5-_DEA_MLP-Supplementary_Table_5_Differential_Gene_Expression_Analysis_-_IFNa-treated_versus_baseline_CD34_cells_per_celltype

Genes (1019): ABCA1, ABCB1, ABCC4, ABCG1, ABHD17C, ABHD3, ABR, ABTB2, ABTB3, ACSL4, ACSM3, ACTB, ACTG1, ACTN1, ADAM28, ADARB1, ADCY9, ADGRE2, ADGRE5, AFF2, AFF3, AHCYL2, AHNAK, AHR, AIG1, AKAP13, AKR1C3, ALCAM, ALDH1A1, ALDH2, ALOX5AP, AMMECR1, ANKH, ANKRD6, ANLN, ANO5, ANP32E, ANTXR2, ANXA1, ANXA2, AOAH, AP1S3, APBB2, APOLD1, APP, AREG, ARHGAP10, ARHGAP11A, ARHGAP11B, ARHGAP21, ARHGAP25, ARHGAP26, ARHGAP31, ARHGAP32, ARID5B, ARL15, ARL4C, ARL6IP1, ARSI, ASAP1, ASF1B, ASPM, ATAD2, ATAD5, ATF3, ATF7IP2, ATP10A, ATP10D, ATP11A, ATP2B1, ATP2C1, ATP5IF1, ATP5MC1, ATP5MC3, ATP8B4, AURKB, AUTS2, AZU1, BAALC, BACH2, BAHCC1, BANK1, BARD1, BASP1, BBS9, BCAR3, BCL2, BHLHE40, BID, BIRC5, BLM, BLNK, BLVRB, BMP2K, BOLA3, BRCA1, BRCA2, BRIP1, BTG2, BUB1, BUB1B, C12orf75, C1QBP, C1QTNF4, CA2, CABLES1, CACNA2D3, CACNB4, CACYBP, CALCRL, CALM2, CALN1, CALR, CAMK1D, CAMK2D, CAMKMT, CARD11, CARMIL1, CASK, CAST, CAT, CCDC112, CCDC150, CCDC200, CCDC50, CCDC7, CCNA2, CCNB1, CCNB2, CCND3, CCNE2, CCSER1, CCT5, CCT6A, CD44, CD48, CD63, CD69, CD74, CD79B, CD83, CD86, CDC20, CDC25C, CDC42BPA, CDC45, CDC6, CDCA4, CDCA5, CDK1, CDK4, CDKN1A, CDKN2D, CDKN3, CDR2, CDT1, CEBPA, CEBPB, CEBPD, CELF2, CENPA, CENPE, CENPF, CENPH, CENPK, CENPM, CENPN, CENPP, CENPU, CENPW, CENPX, CEP128, CEP152, CEP55, CES1, CFD, CHAF1A, CHEK1, CHST11, CIB2, CIITA, CIP2A, CIT, CITED2, CITED4, CKS1B, CKS2, CLDN10, CLEC11A, CLEC12A, CLEC7A, CLSPN, CLU, COBLL1, COL23A1, COL24A1, CORO1A, COTL1, CPA3, CPED1, CPM, CPPED1, CPQ, CPVL, CRACD, CRADD, CREB5, CRIM1, CRIP1, CRYBG1, CSF2RA, CSF2RB, CSF3R, CSGALNACT1, CSKMT, CST3, CST7, CSTA, CTDSPL, CTNNAL1, CTNNBL1, CTSG, CTSH, CTSZ, CXCL8, CXCR4, CYB5D2, CYBA, CYBB, CYP7B1, CYRIA, CYTH3, CYTH4, CYTL1, DAAM1, DACH1, DAD1, DAPP1, DCLK2, DDI2, DDIT4, DENND1A, DEPTOR, DGKD, DGKH, DHFR, DHRS3, DIAPH2, DIAPH3, DISC1, DIXDC1, DLGAP5, DNA2, DNAH14, DNAJA4, DNAJC6, DNAJC9, DNMT1, DNPH1, DOCK1, DOCK10, DOCK4, DOCK5, DPH6, DPP10, DPYSL3, DSCC1, DST, DTL, DTNA, DTWD2, DTX4, DTYMK, DUSP1, DUSP2, DUSP5, DUSP6, DUT, DYNC2H1, DYNLL1, E2F1, ECT2, EEF1B2, EEPD1, EGR1, EIF3A, EIF5A, ELANE, ELL2, ELMO1, ELOVL6, ELOVL7, ELP4, EMILIN2, EMP1, EMP3, ENPP2, ENTPD1, EPB41L2, EPB41L3, EPS8, EPSTI1, EREG, ERG, ESR1, ETV3, ETV6, EVI5, EXO1, EXOC6B, EXT1, F13A1, FABP5, FAM107B, FAM13A, FAM20C, FANCA, FANCC, FANCD2, FANCI, FBN2, FBXL20, FBXO5, FBXW7, FCER1G, FCGR2A, FCGRT, FCHSD2, FECH, FEN1, FER, FERMT3, FGD4, FGFR1, FGL2, FGR, FHIT, FHL1, FKBP4, FLT3, FMN1, FNDC3B, FOS, FOSB, FOSL1, FOSL2, FOXM1, FOXO1, FRY, FTH1, FXN, FYB1, GADD45A, GADD45B, GALC, GALNT14, GALNT3, GAPDH, GAS7, GCNT2, GINS2, GLRX, GLRX5, GLT1D1, GLUL, GMNN, GMPR, GNAI1, GNG2, GNG7, GPAT3, GPC6, GPHN, GPR183, GPRIN3, GRAMD1B, GRB10, GRK3, GRK5, GSN, GSTP1, GTSE1, GTSF1, GYPC, H1-0, H1-10, H1-2, H1-3, H1-4, H1-5, H2AC11, H2AC12, H2AC16, H2AC17, H2AC20, H2AC6, H2AX, H2AZ1, H3-3B, H3C2, H3C4, H3C8, H4C3, HAVCR2, HBB, HBEGF, HCK, HCST, HDAC9, HEBP1, HELLS, HERPUD1, HGF, HIP1, HIVEP3, HLA-DPA1, HLA-DPB1, HLA-DQA1, HLA-DQB1, HLA-DRA, HLA-DRB1, HLTF, HMBS, HMGA1, HMGB1, HMGB2, HMGN2, HMGN5, HMMR, HNRNPA2B1, HNRNPAB, HNRNPLL, HRH2, HSP90AA1, HSP90AB1, HSP90B1, HSPA1A, HSPA5, HSPA8, HSPD1, HSPE1, HSPH1, ICAM1, ID1, ID2, IER2, IER3, IFI27, IFI30, IFI6, IFITM3, IGFBP2, IGFBP7, IGLL1, IGSF6, IL10RA, IL1RAP, IMMP2L, INCENP, INPP4B, IPCEF1, IQCJ-SCHIP1, IRF1, IRF8, ISG15, ISOC2, ITGA9, ITGAL, ITGAX, ITGB2, ITGB7, ITM2C, ITPR2, ITSN1, JAM3, JAML, JAZF1, JUN, JUNB, KCNE5, KCNQ5, KHDRBS2, KIAA0825, KIAA1328, KIAA1958, KIF11, KIF14, KIF15, KIF20B, KIF2C, KIF4A, KIFC1, KIT, KLF2, KLF4, KLF6, KNL1, KSR1, KYNU, L3MBTL4, LCP1, LDHA, LDLRAD3, LDLRAD4, LGALS1, LGALS3, LHFPL6, LIG1, LILRB4, LITAF, LMNA, LMNB1, LMO4, LPCAT3, LRIG1, LRMDA, LRRC75A, LRRC8C, LSP1, LST1, LXN, LY86, LYAR, LYN, LYZ, MAD2L1, MAFF, MAGI3, MAK, MALRD1, MALT1, MAMDC2, MAML2, MAN1A1, MANF, MAP2K1, MAP2K2, MAP3K8, MARCHF3, MARCKS, MARCKSL1, MAST4, MASTL, MBOAT2, MCL1, MCM10, MCM3, MCM4, MCM5, MCM6, MCM7, MCOLN2, MCTP1, MCTP2, MDFIC, MDM2, MED12L, MEF2A, MEF2C, MEIS1, MELK, MGST1, MICAL2, MICOS10, MIF, MIMS2, MITF, MKI67, MLLT3, MMRN1, MMS22L, MND1, MNDA, MOB1B, MOB3B, MOK, MPC2, MPEG1, MPO, MPP7, MPST, MRPL12, MRPS34, MS4A3, MS4A6A, MT-CO2, MT-CO3, MT-ND5, MT1X, MT2A, MTHFD1L, MTSS1, MXD3, MYADM, MYBL2, MYC, MYO1D, MYO1E, MYO1F, MYOF, NAA38, NAALADL2, NAMPT, NASP, NAV1, NBEA, NCALD, NCAPG, NCAPG2, NCAPH, NDC1, NDC80, NDUFS5, NEDD4L, NEDD9, NEGR1, NETO2, NFIA, NFIL3, NFKB1, NFKBIA, NFKBIZ, NHSL1, NIBAN1, NKAIN2, NKG7, NME1, NME4, NMNAT3, NOP10, NPDC1, NPW, NR4A1, NR4A2, NRG4, NRGN, NUCKS1, NUCLEOLIN, NUF2, NUSAP1, OASL, OAT, ODC1, ORC1, ORC6, OSBPL3, OSM, OTULINL, P2RY8, PA2G4, PAG1, PALD1, PALM2AKAP2, PAM, PARP8, PCBP3, PCED1B, PCLAF, PCNA, PCSK5, PDE3B, PDE4A, PDE4B, PDE4D, PDE7A, PDGFD, PDIA6, PDLIM1, PDLIM5, PDZD8, PEAK1, PECAM1, PFN1, PHGDH, PHTF1, PIK3AP1, PIK3CD, PIK3R1, PIK3R5, PIP4K2A, PIP5K1B, PITPNC1, PKIA, PKM, PLAC8, PLAGL1, PLAUR, PLCB1, PLD1, PLD4, PLEK, PLIN2, PLK1, PLXDC2, PMAIP1, POLA1, POLE, POLE2, POLQ, POLR2L, POU2F2, PPIA, PPIF, PPM1H, PPM1L, PPP1R12B, PPP1R16B, PPP1R27, PRAG1, PRAM1, PRC1, PRDX1, PRDX2, PRELID1, PRIM2, PRKAR2B, PRKCA, PRKCB, PRKCE, PRKDC, PRKN, PROM1, PRR11, PRSS57, PRTN3, PSD3, PSTPIP2, PTK2, PTMA, PTMS, PTPRE, PTPRJ, PTPRM, PTTG1, PUDP, QTMAN, RAB11FIP1, RAB27B, RAB31, RAB32, RACGAP1, RAD51, RAD51AP1, RAD51B, RAN, RANBP1, RANBP17, RAP1GAP2, RAPGEF1, RASA3, RASAL2, RASSF8, RBL1, RBM47, RCAN3, RCSD1, RETN, RETREG1, REXO2, RFX2, RFX3, RFX8, RGCC, RGS1, RGS18, RGS2, RHBDL3, RHEX, RHOB, RIF1, RIN2, RNASE2, RNASE3, RNF130, RNF150, RNF220, RNLS, RPL22L1, RPS6KA2, RPS6KA5, RRM1, RRM2, RTTN, RUNX2, RUNX3, S100A10, S100A11, S100A4, S100A6, S100A8, S100A9, S100Z, SAE1, SAMHD1, SAMSN1, SAT1, SBF2, SCPEP1, SDF2L1, SDK2, SEC24D, SEL1L3, SELL, SEMA4D, SERPINB1, SERPINB10, SERPINB8, SERPINB9, SERPINE2, SFMBT1, SFMBT2, SGPP1, SH3BGRL3, SH3BP5, SH3RF3, SHCBP1, SIPA1L1, SIPA1L2, SKA3, SKI, SLA, SLC12A6, SLC15A4, SLC16A10, SLC1A3, SLC22A15, SLC2A1, SLC2A13, SLC2A3, SLC2A5, SLC38A1, SLC39A11, SLC39A8, SLC40A1, SLC41A2, SLC43A2, SLC44A1, SLC66A2, SLC7A5, SLC8A1, SLC9A9, SLCO3A1, SLCO5A1, SMC1A, SMC2, SMC4, SMIM14, SMIM24, SMYD3, SNCA, SNRPG, SNTB1, SOCS3, SOD1, SORL1, SOS1, SOX4, SPC24, SPC25, SPECC1, SPI1, SPINK2, SPIRE1, SPNS3, SPOCK1, SPRED1, SPRED2, SPSB1, SRGAP1, SRGAP3, SRGN, SRM, SSX2IP, ST14, ST3GAL6, ST8SIA6, STARD13, STARD9, STAT1, STAT4, STIL, STK32B, STK33, STMN1, STOX2, STS, STXBP5, SUCLG2, SULF2, SUMF1, SUPT16H, SUPT3H, SVIL, SYNGR1, SYTL3, TACC3, TAF4B, TAFA2, TAMALIN, TANC1, TANC2, TASL, TBC1D12, TBC1D32, TBC1D8, TCF4, TCF7L2, TDRD9, TENT5A, TESC, TEX14, TFDP1, TFPI, TFRC, TGFB1, TGFBR2, TIGAR, TIMP1, TIPARP, TK1, TLE4, TMEM131L, TMEM141, TMEM14B, TMEM14C, TMEM164, TMPO, TMSB10, TMSB4X, TMTC2, TNFAIP3, TNFAIP8, TNFRSF21, TNFSF13B, TOMM40, TOP2A, TOX, TPI1, TPK1, TPM1, TPM4, TPSAB1, TPSB2, TPST1, TPX2, TRERF1, TRH, TRIM24, TROAP, TSC22D3, TSPAN14, TSPOAP1, TST, TTC27, TTC28, TTC7A, TTK, TUBA1A, TUBA1B, TUBA1C, TUBA4A, TUBB, TUBB4B, TUBB6, TXK, TXNIP, TYMS, TYROBP, UBAC1, UBASH3B, UBE2C, UBE2E2, UBE2S, UBE2T, UGCG, UGGT2, UHRF1, UNG, UPP1, UROD, VASP, VCAN, VCL, VDR, VEGFA, VIM, VWDE, WDFY3, WDHD1, WDR49, WDR62, WDR76, WRN, WWC2, WWOX, XKR6, XRCC2, YBX1, ZBTB16, ZBTB20, ZC4H2, ZCCHC7, ZEB1, ZEB2, ZFP36, ZFP36L1, ZFP36L2, ZFYVE28, ZGRF1, ZHX3, ZMYND8, ZNF331, ZNF367, ZNF438, ZNF503, ZNF704, ZNF804A, ZSWIM5, ZWINT
Column: 41588_2026_2751_MOESM4_ESM.xlsx-Table_S5-_DEA_MP-Supplementary_Table_5_Differential_Gene_Expression_Analysis_-_IFNa-treated_versus_baseline_CD34_cells_per_celltype

Paper: PMC13754601 (part 4 of 19)
